Paper: PMC3489685
Source: Rummagene, which extracts columns of genes from supplementary tables. Genes are given as human symbols even where the study used another organism, and not in the table's order.

Column: 1746-6148-8-96-S1.xls-0vs12_1_5-Gene_Symbol
Caption: Treatment of C2 cells with masitinib (**1**)  Additional file 1List of genes with significant changes in mRNA expression levels after 12h, 24 and 72 hours of masitinib treatment  Click here for file
Genes (2007): AACS, AARS1, AARSD1, AASDHPPT, AASS, AATF, ABAT, ABCC5, ABCD3, ABCD4, ABCE1, ABCF1, ABCF2, ABCG1, ABCG8, ABHD11, ABHD18, ABHD4, ABLIM1, ABT1, ABTB1, ACACB, ACAD9, ACOT13, ACOT8, ACOX2, ACSF2, ACSL1, ACSL5, ACSS1, ACSS2, ACSS3, ACTA1, ACTG2, ADAMDEC1, ADAT1, ADGRL1, ADGRV1, ADIPOQ, ADORA2B, ADPGK, ADPRHL1, ADRM1, ADSL, ADSS1, ADSS2, AEN, AFG2A, AFG3L2, AFTPH, AGBL5, AGFG1, AGPS, AHNAK, AHSA1, AIFM3, AIMP2, AK9, AKAP1, AKAP12, AKAP3, AKT3, ALDH18A1, ALDH1A1, ALDH3A2, ALDOC, ALG10, ALG2, ALG3, ALOX5, ALPK1, AMD1, AMN1, AMPD3, AMT, AMY2A, ANAPC1, ANAPC7, ANGPTL6, ANKRD13D, ANKRD45, ANKRD50, ANKRD6, ANKS3, ANXA1, ANXA4, ANXA5, AOAH, AP1AR, AP1S3, AP5Z1, APC, APEX1, APEX2, APMAP, APOBEC3H, APOBR, APOC1, APOF, APOO, ARF6, ARHGAP10, ARHGAP11A, ARID4B, ARL5C, ARL6IP5, ARL6IP6, ARMC3, ARMC6, ARMC9, ARMCX3, ARMCX5, ARPC5L, ARPP21, ARRDC3, ARRDC4, ASB11, ASB5, ASCC2, ASCC3, ASF1B, ASNS, ATAD2, ATAD3A, ATAD5, ATF7IP, ATG13, ATG2A, ATG3, ATMIN, ATOSA, ATOSB, ATP2C1, ATP6V0A1, ATP6V0A2, ATP6V0D1, ATP6V0D2, ATP6V1D, ATP6V1G2, ATR, AUH, AVIL, AXDND1, AXIN2, AZIN1, B3GALT1, B3GNT4, BABAM2, BAG2, BANP, BATF3, BAZ1A, BAZ2A, BAZ2B, BBS2, BBX, BCAS3, BCAS4, BCAT1, BCHE, BCKDHA, BCKDHB, BCL2, BCL2L14, BCL6, BDH2, BHLHE40, BHLHE41, BIVM, BLTP1, BMAL1, BMP2, BMS1, BNIP2, BNIP3L, BOD1, BPNT2, BRCA1, BRCA2, BRD8, BRI3, BRIP1, BRIX1, BROX, BRWD3, BSDC1, BST1, BTAF1, BTG3, BTK, BYSL, BZW1, C10orf88, C12orf57, C14orf93, C17orf58, C1QBP, C1orf21, C1orf54, C2orf66, C2orf69, C3, C4BPB, C5orf22, C5orf34, C6, C8orf33, C8orf76, C9orf72, C9orf85, CA11, CA2, CAAP1, CABP7, CABYR, CACHD1, CACNB3, CACNB4, CAD, CALCOCO2, CALCRL, CALU, CAMK2D, CAPG, CARD19, CARHSP1, CARM1, CARMIL1, CARNMT1, CASK, CASP2, CASP3, CAST, CAT, CBFB, CBLB, CBR1, CC2D2A, CCDC102A, CCDC107, CCDC134, CCDC28A, CCDC80, CCDC86, CCL1, CCL2, CCL24, CCL26, CCNC, CCND1, CCND2, CCNDBP1, CCNE1, CCNG2, CCPG1, CCRL2, CCS, CCT2, CCT4, CCT5, CCT6B, CCT8, CD200R1, CD274, CD300LF, CD37, CD44, CD48, CD72, CD81, CD86, CD9, CD99, CDADC1, CDC16, CDC23, CDC25A, CDC45, CDC6, CDC7, CDCA5, CDCA7, CDIP1, CDK20, CDK5RAP1, CDK7, CDKN1B, CDS1, CEBPZ, CEMIP2, CENPK, CENPM, CENPQ, CENPT, CENPU, CEP128, CEP135, CEP152, CEP41, CEP57, CEP63, CEP68, CEP76, CEP78, CEP83, CEP89, CERKL, CERS6, CETN2, CFAP119, CFAP20DC, CFAP210, CFAP68, CFLAR, CGN, CHAD, CHAF1A, CHAF1B, CHCHD4, CHD1L, CHD3, CHD7, CHLSN, CHMP2A, CHORDC1, CHRNA5, CHST11, CHTF18, CIART, CINP, CIP2A, CISH, CLEC2B, CLIC2, CLK1, CLK4, CLNS1A, CLP1, CLSPN, CLSTN2, CLU, CMA1, CMSS1, CMTM6, CNOT9, CNTRL, COA6, COA7, COL10A1, COMT, COPS3, COPS7B, COQ10A, COQ10B, COQ8A, CORO1B, COX7A1, CPAP, CPB1, CPE, CPEB3, CPNE1, CPOX, CREB3L3, CREB3L4, CREBBP, CREBRF, CRIP1, CRIPT, CRISPLD1, CRLS1, CRY1, CSE1L, CSTF2, CSTF3, CTDSP2, CTDSPL, CTH, CTLA4, CTNNA3, CTNS, CTSA, CTSB, CTSC, CTSE, CTSF, CTSH, CTSK, CTSS, CTU2, CUL4B, CUL9, CWF19L1, CXCR6, CXorf38, CYBB, CYCS, CYLD, CYP39A1, CYP4V2, CYP51A1, DACH1, DAP3, DAPK1, DBF4, DBR1, DCAF11, DCAF6, DCK, DCLRE1B, DCT, DCTD, DCTN6, DCTPP1, DCUN1D2, DCUN1D4, DCUN1D5, DDAH2, DDHD1, DDIAS, DDIT4, DDX10, DDX17, DDX18, DDX19A, DDX20, DDX21, DDX27, DDX28, DDX31, DDX39A, DDX3X, DDX43, DDX47, DDX49, DDX55, DEAF1, DECR1, DENND10, DENND5A, DEPTOR, DERA, DGAT2, DHDH, DHODH, DHRS1, DHRS9, DHX15, DHX35, DHX37, DIMT1, DIS3, DKC1, DLAT, DLC1, DLST, DMD, DMGDH, DNA2, DNAI4, DNAI7, DNAJA3, DNAJB1, DNAJB4, DNAJC11, DNAJC12, DNAJC2, DNAJC4, DNAJC5, DNAJC9, DNM1L, DNMT1, DNPH1, DNTTIP2, DOK3, DONSON, DOP1B, DPH2, DPH3, DPH5, DPP7, DPYD, DRC2, DSCAML1, DSCC1, DSE, DSN1, DTD2, DTL, DTX3L, DUS3L, DUSP1, DUSP5, DUSP6, DUSP7, DYNC2I1, DYNC2I2, DYNLT4, DYRK2, DZANK1, E2F4, E2F5, E2F8, EAF2, ECE2, ECT2, EDNRB, EED, EEF1E1, EEPD1, EFCAB11, EFCAB3, EFCAB7, EFHC1, EGF, EGFL6, EGLN1, EGLN3, EGR1, EHD4, EIF1AD, EIF1AX, EIF2B1, EIF2B3, EIF2S1, EIF2S2, EIF3B, EIF3J, EIF4E, EIF5, EIF5A, EIF5B, EIF6, ELAC1, ELAC2, ELAVL2, ELL2, ELOC, ELOVL5, ELP1, ELP2, ELSPBP1, EMC1, EMC6, EMC8, EMG1, EML2, EMP3, ENO2, ENOPH1, ENOSF1, ENPP2, EPAS1, EPB41, EPB42, EPCAM, EPDR1, EPHA3, EPHX1, EPHX2, EPOR, EPRS1, ERAS, ERCC6L, ERGIC3, ERI1, ESCO2, ESYT3, ETF1, ETFBKMT, ETV1, ETV4, ETV5, EVI2B, EVI5, EWSR1, EXD1, EXO1, EXOSC1, EXOSC2, EXOSC4, EXOSC5, EXOSC6, EXOSC8, EXOSC9, EZH2, FAAP24, FABP3, FADS2, FAM110B, FAM111A, FAM114A1, FAM13B, FAM174A, FAM204A, FAM209A, FAN1, FANCA, FANCM, FAR2, FARSA, FARSB, FASTKD1, FASTKD2, FASTKD3, FBLN2, FBXL15, FBXL20, FBXO25, FBXO32, FBXO5, FBXO8, FBXO9, FBXW2, FCER2, FDFT1, FEN1, FERMT2, FEZ1, FGGY, FHIT, FIBP, FIG4, FIP1L1, FIRRM, FKBP1B, FKBP4, FKBP5, FKBPL, FLI1, FLYWCH2, FMO1, FMO5, FN3K, FN3KRP, FNBP1, FNDC3B, FOLH1, FOLR2, FOS, FOXJ3, FOXM1, FOXO1, FOXO3, FOXRED1, FSAF1, FTSJ1, FTSJ3, FUBP1, FUNDC1, FUS, FXN, FYCO1, G3BP1, GAB2, GABARAPL2, GADD45B, GADD45G, GADD45GIP1, GALE, GALNT10, GALNT12, GALNT3, GAMT, GAR1, GARIN5A, GART, GATA3, GATAD2A, GBA1, GCLC, GCLM, GCN1, GCSH, GDI2, GDPD1, GDPD3, GEMIN4, GEMIN6, GEN1, GET1, GFI1, GFPT1, GGA2, GGACT, GGCT, GINS1, GINS2, GINS3, GINS4, GJA1, GJD3, GLA, GLB1L, GLRX2, GLRX5, GLS, GLT8D1, GLT8D2, GLUL, GM2A, GMFG, GMNN, GNAS, GNAZ, GNG11, GNL2, GNPDA1, GNPDA2, GNPNAT1, GNPTG, GOLGB1, GOLIM4, GOLM2, GOLT1B, GORASP2, GOSR1, GPATCH4, GPC3, GPC4, GPCPD1, GPN2, GPN3, GPR137B, GPR146, GPR15, GPR171, GPR18, GPRC5B, GRN, GRPEL1, GRPEL2, GRWD1, GSN, GSPT1, GSS, GSTM1, GSTP1, GSTT2, GTPBP3, GTPBP4, GTPBP8, GXYLT1, H2AJ, H2BC18, H3-3B, HACD3, HAGH, HASPIN, HAUS1, HAUS6, HAUS8, HBB, HBD, HBE1, HBP1, HDHD5, HEATR3, HELLS, HEMK2, HENMT1, HEXA, HEXB, HEXIM1, HGD, HIGD1A, HINFP, HIRA, HLA-DMA, HLA-DQA2, HMG20A, HMGCR, HMGCS1, HMGN3, HNRNPAB, HOOK2, HORMAD1, HPCAL4, HPF1, HPGD, HRAS, HS3ST1, HSBP1, HSD17B11, HSD17B12, HSD17B14, HSD3B7, HSP90AB1, HSPA14, HSPA4, HSPA8, HSPA9, HSPD1, HSPE1, HSPH1, HTR1D, HUS1, HYAL2, HYKK, IARS1, ICA1, ICE2, ICMT, ID1, IDH3A, IER2, IER3, IFFO1, IFI35, IFI44L, IFRD1, IFRD2, IFT172, IFT43, IGF1, IGF1R, IGFBP4, IGFBP7, IL10, IL18, ILF3, IMP3, IMPA1, ING4, INIP, INO80E, INPP1, INSIG1, INTS8, IP6K2, IPO11, IPO4, IPO5, IQCB1, IRAK4, IRF2, IRF2BP2, IRF3, IRF9, IRGC, IRS1, IRX5, ISG15, ISG20L2, ITCH, ITGA2, ITGA4, ITGA9, ITGAV, ITM2C, ITPA, ITPRID2, ITPRIPL1, ITSN1, IVNS1ABP, JAML, JCHAIN, JMJD1C, JMJD4, JMJD6, JUP, KALRN, KANSL1L, KANSL2, KAT2A, KAT2B, KCMF1, KCNE2, KCNE3, KCNMB4, KCNN2, KCNQ1, KCTD19, KCTD5, KDELR2, KDM5A, KDM6B, KIAA1549, KIF15, KIF3A, KIF5A, KIF5B, KLC4, KLF5, KLF6, KLF7, KLHDC1, KLHDC9, KLHL11, KLHL2, KLHL22, KLHL24, KLKB1, KNOP1, KPNA3, KPNA4, KPNB1, KRT18, L3HYPDH, LAMC1, LAMP2, LAP3, LARGE1, LARP1, LARP4, LCAT, LCK, LCMT1, LCN15, LCP2, LETM1, LGALS3, LGMN, LGR4, LHFPL6, LHX2, LIN28B, LIN7C, LIN9, LITAF, LMNB1, LMO4, LNPK, LONP1, LOXL3, LRMDA, LRP12, LRR1, LRRC14, LRRC28, LRRC49, LRRC58, LRRFIP1, LSM12, LSM2, LSM3, LSM7, LSM8, LTC4S, LTV1, LUC7L, LURAP1L, LXN, LY75, LYPLA1, LYRM7, LYSMD2, LYZ, LZTFL1, LZTS2, MACROH2A1, MADD, MAF1, MAGOHB, MAN1C1, MAN2B1, MANF, MAOB, MAP1B, MAP1LC3B, MAP2K6, MAP3K4, MAP4K5, MAP7, MAPDA, MAPK14, MAPRE1, MARCHF2, MARF1, MARS2, MAST2, MASTL, MAT2A, MBD3, MBD5, MCAT, MCM10, MCM2, MCM3, MCM4, MCM5, MCM6, MCM7, MCM8, MCTP1, MCTP2, ME3, MEAF6, MED12, MED13L, MED16, MED25, MED28, MEF2C, MELK, MEST, METAP1D, METTL1, METTL13, METTL16, METTL2B, METTL3, MGAT2, MGLL, MGST3, MIEF1, MIF4GD, MILR1, MINDY1, MIPEP, MIS12, MIS18A, MITF, MIX23, MKRN1, MLF1, MLLT3, MMACHC, MMD, MMRN1, MND1, MOCOS, MORN2, MOSPD2, MOV10, MPDZ, MPHOSPH10, MPHOSPH8, MPST, MPV17L2, MPZL1, MRGPRX2, MRPL1, MRPL12, MRPL17, MRPL19, MRPL24, MRPL32, MRPL35, MRPL37, MRPL39, MRPL42, MRPL46, MRPL50, MRPL55, MRPS10, MRPS12, MRPS16, MRPS18A, MRPS22, MRPS25, MRPS26, MRPS28, MRPS30, MRPS34, MRPS35, MRPS5, MRPS6, MRRF, MRTO4, MSH2, MSH3, MSH5, MSH6, MSMO1, MSRA, MSRB1, MTBP, MTFR1, MTHFD1, MTHFD1L, MTHFD2, MTHFD2L, MTMR14, MTNAP1, MTO1, MTREX, MTRR, MTURN, MVD, MVK, MVP, MXD1, MXD4, MYADM, MYBBP1A, MYBL2, MYC, MYCN, MYH8, MYLIP, MYLK3, MYO18A, MYO5B, MZF1, MZT2B, NAA10, NAA15, NAA25, NAA50, NAALAD2, NAF1, NAP1L4, NAPRT, NARS1, NASP, NAT10, NAXE, NBEAL1, NBR1, NCAM2, NCAPD3, NCAPG, NCAPH, NCBP1, NCF2, NCKAP1L, NCOA2, NCOA4, NDRG2, NDST2, NDUFAB1, NDUFAF1, NDUFAF2, NDUFAF4, NDUFAF7, NEFH, NEIL3, NETO2, NF2, NFE2L3, NFIA, NFIL3, NFIX, NID2, NIFK, NIN, NINL, NIP7, NIPA2, NIPAL1, NISCH, NKIRAS1, NLE1, NMD3, NME1, NME5, NMRAL1, NMS, NOA1, NOB1, NOC2L, NOC3L, NOC4L, NOL11, NOL7, NOL9, NOLC1, NOP14, NOP16, NOP2, NOP53, NOP56, NOP58, NPC2, NPHP3, NQO1, NR1D2, NR1H3, NR2C2AP, NR2F1, NRP2, NSL1, NSMCE4A, NSUN2, NSUN5, NSUN6, NT5C3B, NTAN1, NTMT1, NUB1, NUDCD1, NUDCD3, NUDT1, NUDT6, NUFIP1, NUP107, NUP160, NUP205, NUP214, NUP35, NUP43, NUP54, NUP58, NUP62, NUP85, NUP88, NUPR1, NUS1, NUTF2, NXT1, OAZ2, OBI1, OCLN, ODAD4, ODC1, OFD1, OGFRL1, OPTN, ORC1, ORC2, ORC4, ORC6, OSBPL11, OSBPL2, OSBPL3, OSCP1, OSM, OTUD6B, OXR1, P4HA1, P4HA3, PA2G4, PACRGL, PAFAH2, PAG1, PAICS, PAIP2, PAIP2B, PAK1IP1, PAK3, PAPOLG, PAQR5, PAQR7, PARD3, PARD3B, PARP11, PARPBP, PARVB, PAWR, PBX1, PCK2, PCMTD1, PCMTD2, PCNA, PCOLCE, PCSK1N, PDCD11, PDCD2L, PDCD4, PDCL, PDE12, PDE3B, PDGFD, PDIA5, PDLIM1, PDSS1, PDZK1IP1, PDZRN4, PEA15, PELO, PES1, PFAS, PFDN4, PFKP, PGAM5, PGBD2, PGGT1B, PGM2L1, PGM3, PGS1, PHACTR2, PHAX, PHF11, PHF13, PHF21A, PHF5A, PHKG1, PI3, PI4KA, PIAS2, PIK3CA, PIK3IP1, PIK3R3, PIK3R4, PINX1, PIP4K2A, PIP4P2, PIPOX, PITRM1, PKIG, PKLR, PKMYT1, PLA2G3, PLA2G4A, PLAA, PLAC8, PLD3, PLEKHA4, PLEKHJ1, PLK3, PLK4, PLOD3, PLPP1, PLPP3, PLPP5, PLPP7, PLXDC2, PMP22, PMPCA, PMS1, PNN, PNO1, PNPT1, POC5, POLA2, POLD1, POLD2, POLD3, POLE, POLE2, POLR1A, POLR1C, POLR1F, POLR1G, POLR3D, POLR3E, POLR3F, POLR3H, POLR3K, POP1, POP5, POU4F3, PPAN-P2RY11, PPARA, PPARD, PPAT, PPIC, PPID, PPIH, PPIL3, PPM1A, PPM1G, PPM1L, PPP1R10, PPP1R15A, PPP1R8, PPP2R2A, PPP5C, PPRC1, PPT1, PPT2, PRELID1, PRELID3B, PRICKLE1, PRIM1, PRIMPOL, PRKACB, PRKAG2, PRKAR2A, PRKCD, PRKCH, PRKCI, PRKCZ, PRKD1, PRMT1, PRMT2, PRMT5, PRNP, PROCA1, PROS1, PRPF19, PRPF4, PRPS1, PRPS2, PRRC1, PSAP, PSAT1, PSMA1, PSMA2, PSMA5, PSMC1, PSMC3IP, PSMC6, PSMD11, PSMD12, PSMD14, PSMD3, PSMD5, PSMD7, PSME3, PSMG1, PSPH, PSTPIP2, PTBP1, PTCD3, PTGES, PTH, PTOV1, PTP4A1, PTPN22, PTPN6, PTPN9, PTPRC, PTPRE, PTPRG, PTPRR, PTRH1, PUM3, PUS1, PUS7, PUSL1, PVALB, PWP1, PWP2, PXK, PYCR1, PYGO1, QPCT, QTMAN, QTRT1, RAB13, RAB20, RAB23, RAB31, RAB4B, RABAC1, RABGAP1L, RABGGTB, RABIF, RAD1, RAD18, RAD23A, RAD23B, RAD51, RAD51AP1, RAD51C, RAD54B, RAD54L, RALGAPA2, RANBP1, RANBP2, RAP1B, RARRES1, RARS1, RASL11A, RASSF1, RASSF8, RB1CC1, RBAK, RBBP6, RBBP8, RBFA, RBIS, RBKS, RBL1, RBL2, RBM14, RBM19, RBM27, RBM28, RBM38, RBM39, RBP1, RBPJ, RC3H1, RCC1L, RDH10, RDH16, RECQL4, REEP3, REEP4, REEP5, RELN, RETREG1, REV1, RFC1, RFC3, RFC4, RFC5, RFK, RFX3, RFX5, RFXANK, RGCC, RGS1, RGS14, RGS2, RGS22, RHEBL1, RHEX, RHOBTB2, RHOC, RHOQ, RINT1, RIOK1, RMND5A, RNASEL, RNF126, RNF138, RNF168, RNPS1, ROBO1, RP1, RPA1, RPF2, RPH3AL, RPL22L1, RPL7L1, RPP14, RPP30, RPP40, RPS26, RPS6KA2, RPUSD2, RRM2, RRP1, RRP12, RRP15, RRP1B, RRP7A, RRP8, RRS1, RSU1, RTN2, RTTN, RUVBL1, RUVBL2, RWDD2A, RXYLT1, S100A4, S100A6, S100A8, SAE1, SAFB, SAMD13, SAMD9L, SAMHD1, SAMSN1, SAP30, SARAF, SAT1, SAXO6, SC5D, SCLT1, SCLY, SCML2, SCOC, SCPEP1, SCYL3, SDF2L1, SDF4, SDHAF2, SDR16C5, SEC22C, SEC24D, SECISBP2L, SEH1L, SELENBP1, SELL, SEMA4F, SERINC3, SERPINE2, SERPINI1, SESN1, SESN3, SETD4, SETDB2, SETMAR, SF1, SF3B3, SGCB, SGMS2, SGTA, SH2D3C, SH3BGRL, SH3BGRL2, SHE, SHMT2, SHQ1, SIGMAR1, SIMC1, SIN3B, SIPA1L1, SIT1, SIVA1, SKA3, SLBP, SLC10A3, SLC12A8, SLC15A4, SLC16A13, SLC16A5, SLC1A1, SLC1A4, SLC1A5, SLC20A1, SLC23A1, SLC25A11, SLC25A13, SLC25A19, SLC25A26, SLC25A27, SLC25A31, SLC25A32, SLC25A33, SLC25A38, SLC26A11, SLC26A2, SLC27A6, SLC2A13, SLC2A3, SLC2A6, SLC30A2, SLC30A9, SLC35A5, SLC35B1, SLC35B4, SLC35E1, SLC35F2, SLC35G1, SLC35H1, SLC38A1, SLC38A6, SLC38A8, SLC39A10, SLC39A3, SLC3A1, SLC44A1, SLC46A3, SLC4A10, SLC4A1AP, SLC5A3, SLC6A4, SLC6A6, SLC6A8, SLC7A1, SLC7A5, SLCO3A1, SLF1, SLITRK6, SLU7, SMARCA2, SMARCD3, SMC2, SMG5, SMIM14, SMPDL3A, SNAP29, SNAP47, SNAPC2, SNAPC5, SNCA, SNRNP40, SNRPA1, SNRPB, SNRPF, SNUPN, SNX1, SNX19, SNX24, SNX5, SNX8, SOAT2, SOCS2, SOCS5, SPACDR, SPAG4, SPAG6, SPARC, SPC25, SPDL1, SPINK2, SPINK4, SPOUT1, SPP1, SPRED1, SPSB3, SQLE, SRFBP1, SRM, SRPRA, SRPX, SRSF1, SRSF10, SRSF2, SRSF3, SRSF7, SSB, SSH3, ST3GAL6, ST8SIA1, STARD4, STARD7, STAT1, STIL, STIMATE, STIP1, STK10, STK11IP, STK35, STK38, STOM, STON2, STX2, STXBP4, STXBP5, STYXL1, SULT1A1, SUMF2, SUPT16H, SUPT4H1, SUPV3L1, SURF2, SWSAP1, SWT1, SYBU, SYDE2, SYF2, SYNCRIP, SYNE1, SYNJ1, SYNPR, TADA2A, TAF4B, TAF6, TAF9, TARS1, TASOR, TASP1, TBC1D22A, TBC1D31, TBC1D8, TBCC, TBL3, TCAIM, TCERG1, TCF15, TCF19, TCOF1, TCP1, TCP11L1, TCP11L2, TDG, TDRD7, TEAD2, TEFM, TEP1, TERT, TESK2, TEX30, TFAM, TFB1M, TFCP2, TFCP2L1, TFDP2, TFRC, TGFBR1, TGFBR2, TGFBR3, THADA, THAP4, THBS1, THOC1, THOC6, THOP1, THYN1, TIAM2, TIGAR, TIMELESS, TIMM10, TIMM17A, TIMM23, TIMM44, TIMM50, TIMM8A, TIMM8B, TIMMDC1, TIMP2, TIPARP, TIPE3, TK1, TLCD1, TLE1, TLR1, TM4SF1, TMA16, TMBIM6, TMCC1, TMEM100, TMEM126B, TMEM138, TMEM165, TMEM185A, TMEM201, TMEM209, TMEM218, TMEM259, TMEM50A, TMEM59, TMEM97, TMPO, TNF, TNFAIP2, TNFAIP8, TNFRSF14, TNKS, TNNC1, TNNT1, TNRC6B, TNS2, TOE1, TOMM40, TOMM5, TOMM6, TOP3A, TOPBP1, TOR1A, TP53I3, TP53RK, TPM4, TPMT, TPSAB1, TRA2B, TRAF3IP3, TRAPPC2, TRDMT1, TRIB1, TRIB2, TRIM36, TRIM58, TRIM63, TRIO, TRIP13, TRMT1, TRMT13, TRMT6, TRMT61A, TRMT61B, TRMU, TRNT1, TSC22D1, TSC22D3, TSC22D4, TSEN2, TSEN54, TSGA10, TSHB, TSHZ1, TSLIG3B, TSPAN13, TSPAN2, TSPYL2, TSR3, TSSC4, TST, TSTD1, TTC14, TTC19, TTC27, TTC38, TTC4, TTC8, TTN, TUBA4A, TUBB2A, TUBB4B, TUBG1, TXNIP, TXNL4A, TYMS, TYROBP, UBA2, UBA7, UBAP2L, UBE2D3, UBE2H, UBE2J2, UBE2M, UBE2N, UBE2S, UBE4B, UBL4A, UBL7, UBQLN1, UBXN6, UCHL3, UCHL5, UCK2, UCKL1, UCP2, UFC1, UFSP1, UMPS, UNG, URB1, URB2, USE1, USP1, USP10, USP13, USP20, USP22, USP3, USP38, USP39, USP44, UTP14A, UTP15, UTP18, UTP20, UTP23, UTP4, UTP6, UXS1, UXT, VAMP4, VARS1, VDAC2, VEGFA, VEGFC, VEGFD, VEZF1, VLDLR, VPS11, VPS13D, VPS8, VRK1, VRK3, VSIG10, VSNL1, VWA5A, WBP1, WBP2, WDHD1, WDR12, WDR13, WDR19, WDR20, WDR24, WDR3, WDR36, WDR4, WDR43, WDR45, WDR46, WDR48, WDR74, WDR75, WDR76, WDR77, WIPI2, XPC, XPO1, XPO4, XPOT, XRCC2, YARS1, YEATS4, YIPF1, YPEL2, YPEL5, YRDC, YTHDF1, YWHAG, ZBED5, ZBED8, ZBTB20, ZC2HC1C, ZC3H14, ZDHHC17, ZEB2, ZFAND1, ZFAND2A, ZFAND6, ZFYVE1, ZFYVE19, ZKSCAN5, ZMPSTE24, ZMYM1, ZMYM2, ZMYND8, ZNF135, ZNF274, ZNF395, ZNF429, ZNF513, ZNF521, ZNF572, ZNF593, ZNF622, ZNF660, ZNF674, ZNF684, ZNF688, ZNF7, ZNF705A, ZNF800, ZNF821, ZNF91, ZNHIT1, ZNHIT3, ZPR1, ZRANB1, ZSWIM2, ZSWIM7, ZW10

Column: 1746-6148-8-96-S2.xls-ctr_up_1_5-Gene_Symbol
Caption: up-regulation in gene expression levels during masitinib treatment, including the cyclin-dependent kinase inhibitor 1A (p**2**)  Additional file 2Genes with a time-dependent, continuous increase or decrease in mRNA expression level during masitinib treatment  Click here for file
Genes (52): ABITRAM, ACAT2, AGO2, ALDH5A1, ANP32E, ASCC1, BIRC5, BTBD3, CA2, CIAPIN1, CLEC2B, DLGAP1, DLGAP5, DPCD, DPYSL3, EIF5A2, ETFDH, GMFB, GPN1, GXYLT1, HEBP2, ITGA6, JAML, LIN7C, LRP8, MAGEF1, MOB1B, NAPG, NDUFS1, NRAS, NSG1, OCA2, PCOLCE2, PDHA1, POMT1, PRPS2, PSMD9, PXYLP1, RGS13, SAR1A, SCD, SFT2D2, SLC25A12, SMC5, TBC1D14, THEMIS2, TNPO1, TNS1, TTLL1, UQCC1, VCPKMT, WAPL

Column: 1746-6148-8-96-S2.xls-ctr_down_1_5-Gene_Symbol
Genes (81): ABCA5, ABHD14A, ABLIM1, ACSM3, ACTL7A, ADPRH, AGA, AGRN, AIG1, ALAS2, AMN1, ANKRD26, ARMC12, B4GALT7, CAMK2G, CD5L, CDADC1, CDKN1A, CIRBP, CMTM7, CPNE1, CTSK, DHRS4, EBPL, EDEM2, ELSPBP1, GGT1, GKN1, GSTA4, HBG1, HERPUD1, HSPA1L, HTR2B, HYAL3, IGFBP7, IGFLR1, IL13, IMMP2L, JUN, KCTD19, KLHL5, LBX2, LONRF1, LRP1, LYRM1, MPDZ, MYOZ1, NFKBIA, NTRK1, OGT, PARP14, PCM1, PDE6H, PECAM1, PHF10, PHYH, POR, PSMB9, PTH, R3HDM2, RAB44, RASGRP2, RCAN1, SERPINE2, SLA, SRR, STING1, STOX1, STX16, STYXL1, TCN2, TEAD4, TM2D2, TMEM108, TMEM260, TNFSF10, TOX, TSHB, TSPAN2, UROS, ZNF23

Column: 1746-6148-8-96.nxml--Identified_protein
Caption: of masitinib treatment on all five proteins was confirmed by comparing the proteome at 7**2**  Down- or up-regulated proteins after 72 hours masitinib treatmentTARDBP43EIF4ATCP1AEIF3PPA1CCT2ACTR2PSMD6HSP90B1GSTT3YWHAZ.PDIA3CORO1ATTC38OXCT1SEMG1URODANXA6UCHL3SELENBP1IRX6CAPGANXA1
Genes (18): ACTR2, ANXA1, ANXA6, CAPG, CCT2, CORO1A, EIF3A, HSP90B1, IRX6, OXCT1, PDIA3, PPA1, PSMD6, SELENBP1, SEMG1, TTC38, UCHL3, UROD
